Source: Rummagene, which extracts columns of genes from supplementary tables. Genes are given as human symbols even where the study used another organism, and not in the table's order.

Genes (13): APP, MYC, CRMP1, FABP5, RNASEH2B, ASS1, GNAO1, MAPT, POLG, TPD52, FABP6, HNF4A, CAMKV
Column: ijo-52-03-0787.nxml--Molecules
Caption: the upstream regulators of the differentially expressed proteins between the IMR-32 and SK-N-SH cells. **Table II**  Fold change of top 10 proteins upregulated in the IMR-32 versus the SK-N-SH human neuroblastoma cellsCAMKVTPD52ASS1FABP5POLGL1-CAMCRMP1FABP6RNASEH2BGNAO1Upstream regulatorMYCHNF4AMAPTAPPE2F

Paper: PMC5807036
